Paper: PMC9005705
Source: Rummagene, which extracts columns of genes from supplementary tables. Genes are given as human symbols even where the study used another organism, and not in the table's order.

Column: 41392_2022_927_MOESM2_ESM.xlsx-Sheet1-Unnamed_1
Caption: peptide, resolved on SDS-PAGE, and visualized by silver staining (Fig. 1a and Supplementary Fig. **S1**)  Table S1
Genes (14): KDM1A, MCM6, MCM3, RFC3, HDAC1, HDAC2, MCM4, TOP1, RBBP7, POLD3, SMARCA5, MCM5, PCNA, MCM7
